Paper: PMC8495156
Gene lists read by software from the paper's tables and supplementary files (Rummagene). Names were converted to human gene symbols, whatever the organism studied; row order is not kept.

Column: fcell-09-703969.nxml--Gene; fcell-09-703969.nxml--Ensembl
Caption: published studies (Zaccara et al., 2019), including 11 readers, 7 writers, and 3 erasers (**Table 2**)  The description of 21 m6A RNA methylation regulators from publicationsENSG00000198492ENSG00000185728ENSG00000159217ENSG00000073792ENSG00000136231ENSG00000092199ENSG00000122566ENSG00000140718ENSG00000166199ENSG00000091542
Genes (11): YTHDC1 RBM15 ZC3H13 RBMX YTHDC2 METTL3 METTL16 YTHDF1 VIRMA WTAP METTL14

Column: fcell-09-703969.nxml--Gene_1; fcell-09-703969.nxml--Ensembl_1
Genes (10): HNRNPA2B1 ALKBH5 ALKBH3 YTHDF2 IGF2BP3 FTO IGF2BP1 IGF2BP2 YTHDF3 HNRNPC
